Paper: PMC6899322
Source: Rummagene, which extracts columns of genes from supplementary tables. Genes are given as human symbols even where the study used another organism, and not in the table's order.

Column: ECAM2019-8957245.nxml--Tagret
Caption: L-α-palmitin, and methyl icosanoate of HS have good interaction with 5 or more targets (**Table 2**)  Chemical composition and target molecule dockingCSF2IL1βTNFIL6IL18CD28IFNGCTLA4
Genes (8): IL6, CD28, TNF, CTLA4, CSF2, IFNG, IL18, IL1A
